Source: Rummagene, which extracts columns of genes from supplementary tables. Genes are given as human symbols even where the study used another organism, and not in the table's order.

Genes (98): LAMA2 IL6 CCL20 IRAK2 ITPRIP CCNL1 NR4A3 FNDC3A ERBB4 HDAC9 TNFAIP3 BEST1 TGDS TRIM36 ARRDC3 NFKBIA CXCL11 NTRK1 LRIG2 ATF3 DUSP10 ZNF333 FOS ANKRD12 ARL5B BNC2 GEM USP25 IFNB1 CPT1C KLHDC1 PIEZO2 NR3C1 FGB CYP1A1 PPP1R15A PLA2G4C RUNX2 YOD1 ZNF502 CNKSR3 HES1 ZNF224 ZBP1 CCL2 TCP11L2 IL11 USPL1 MMP25 CSF1 DLG4 C6orf58 RIMKLB BCL10 DNAJB4 DAPP1 TP63 INHBA LYST TBC1D22B TSC22D2 KLHL11 DUSP16 JUN RAB30 BACH2 FOSL2 PDE4B IFIH1 HIC1 ZNF627 ZNF613 PLB1 IL32 CYP3A4 NAV3 LOXHD1 CXCL2 NFAM1 NPFFR2 PTX3 ANGPT2 CD69 EPC1 GTPBP10 DUSP1 CSRNP1 IL1A NOS3 PELI1 IKZF3 FBN2 GFPT2 REL BACH1 TNFRSF9 CXCL1 CYP3A5
Column: medi-100-e24321-s007.docx-0-Gene_Symbol
Caption: Supplemental Digital Content

Paper: PMC7899890
